Gene lists read by software from the paper's tables and supplementary files (Rummagene). Names were converted to human gene symbols, whatever the organism studied; row order is not kept.

Genes (1362): A2ML1 AADACL2 AADACL3 AASS ABCA1 ABCA4 ABCB1 ABCC10 ABHD2 ABHD6 ABL1 ABLIM3 ABR ABRACL ABTB2 ACACB ACKR1 ACTA2 ACTL9 ACTR3C ACTRT1 ACVR2A ADAMTS12 ADAMTS2 ADARB2 ADGRA3 ADGRB3 ADGRF1 ADGRG6 ADGRL2 ADHFE1 ADK ADRA1D AFAP1L1 AFF2 AFG1L AGAP1 AGBL4 AGMO AGTR1 AHI1 AJAP1 AK3 AKAP4 AKAP9 AKNA ALCAM ALDH8A1 ALDOB ALMS1 ALOXE3 AMER1 AMN ANGPT1 ANK3 ANKLE2 ANKRD11 ANKRD18B ANKRD30B ANKRD50 ANKRD6 ANKRD60 ANKS4B ANO3 ANXA10 AOAH AOX1 AP1S1 AP3M2 APBA1 APBA2 APBB1IP APOBEC3H APTX AQP6 ARHGAP12 ARHGAP25 ARHGAP29 ARHGAP44 ARHGEF18 ARHGEF38 ARID5B ARK2C ARL4C ARMC10 ARMCX1 ASAH1 ASB3 ASB4 ASIC2 ASPH ASTN1 ASTN2 ATAD2 ATP10A ATP10B ATP11B ATP2B2 ATP2C1 ATP6V1G3 ATP8A2 ATP8B1 ATP8B4 ATXN1 ATXN7L1 B3GALT1 B4GALNT3 BACH2 BAGE4 BANK1 BCAS1 BCAT1 BCL11B BCOR BCORL1 BECN2 BEST1 BET1 BEX1 BFSP1 BHMT BLM BMERB1 BMP4 BMP7 BMPER BNC2 BORCS8 BRINP1 BRWD3 BTK BTNL9 C14orf132 C16orf82 C20orf203 C2CD4C C6orf118 C7 C8orf89 C9orf72 CACNA1A CACNA1E CACNA2D1 CACNA2D3 CACNA2D4 CACNG5 CADM2 CADPS2 CALCA CALN1 CAMK1D CAMK2D CAMTA1 CAPN11 CAPN8 CASK CASTOR2 CASZ1 CAV3 CAVIN4 CBLN4 CCDC127 CCDC174 CCDC60 CCDC71L CCDC80 CCL1 CCL18 CCND2 CCNE2 CCNG1 CCSER1 CCT8L2 CD55 CD58 CD79B CD82 CD9 CD96 CDC14C CDC42 CDCA2 CDCA7 CDH10 CDH11 CDH13 CDH18 CDH2 CDH4 CDH5 CDH8 CDK18 CDK19 CDK6 CDKL3 CDRT15L2 CDYL CEACAM20 CEBPA CECR2 CELA1 CELA3A CELF2 CELF5 CEP112 CEP41 CEP83 CFAP46 CFAP77 CFL2 CHDH CHI3L2 CHL1 CHLSN CHN1 CHORDC1 CHRM3 CHST9 CIMIP6 CLCN4 CLDN34 CLEC16A CLEC6A CLNK CLNS1A CLRN3 CLSTN2 CLVS1 CNGA2 CNKSR2 CNMD CNOT4 CNTN4 CNTN5 CNTNAP2 CNTNAP3 CNTNAP4 COA7 COG6 COL13A1 COL18A1 COL1A1 COL22A1 COL24A1 COL4A1 COL4A2 COL6A5 COL8A1 COL9A2 COL9A3 COPS9 CPA2 CPEB4 CPM CPNE4 CPQ CPSF6 CPXCR1 CRACD CRADD CRB2 CRBN CROCC2 CRYAA CSF2RB CSMD1 CSNK2A2 CSRNP3 CSRP3 CST1 CTAGE1 CTDSPL CTNNA2 CTNNA3 CTNNBIP1 CTNND2 CTPS2 CTSO CUBN CWH43 CXCL13 CXCR3 CXorf51B CYB5B CYP26A1 CYP3A4 CYP4F22 CYRIA CYTH4 DAB1 DCAF12L1 DCAF5 DCC DCLK1 DCLK2 DCSTAMP DCT DCTD DDR2 DDX1 DDX19B DDX60L DEFA3 DEFA5 DEFB115 DEFB130A DENND3 DEPDC5 DGCR8 DGKI DHCR24 DHDH DHRS3 DHTKD1 DIAPH2 DIP2C DLC1 DLG2 DLGAP1 DLGAP2 DLGAP3 DMBX1 DMD DMRT2 DMRTC1B DNAH14 DNAH2 DNAH3 DNAH9 DNAJC10 DNM3 DOCK3 DOCK9 DOK5 DOK6 DPF3 DPP10 DPP6 DPY19L3 DPYD DPYSL5 DRAXIN DRC11 DRC8 DRD5 DSC3 DSCAM DSCAML1 DTNA DUSP10 DUSP21 DUSP6 DYM DYNC1H1 DYNC2I1 DYSF EBF2 EBF3 ECHDC3 EDDM3A EDIL3 EDN1 EDN2 EEPD1 EFHC2 EFNA3 EFNA4 EFNB1 EGFL6 EIF2AK1 EIF2AK4 EIF3C EIF3J ELAVL3 ELF5 ELMO1 EML1 EMP2 ENTREP2 EOLA2 EPHA4 EPM2A EPPK1 EPX ERBB4 ERICH5 ESCO1 ETNK1 ETNPPL ETV6 EVC EVI5L EXOC5 EYA1 EYA4 F13A1 F5 FABP7 FAM133A FAM135B FAM153A FAM170A FAM171A1 FAM20B FAM3C FAM47E FAM53B FAM78B FAM81B FAM86B2 FAM9B FANK1 FARP1 FARS2 FAT1 FAT3 FAT4 FBLN1 FBLN5 FBLN7 FBN2 FBRSL1 FBXO15 FBXO31 FBXO32 FBXO33 FBXO42 FBXW11 FBXW4 FBXW7 FCGBP FECH FERMT1 FERMT2 FGD2 FGD3 FGD4 FGF12 FGF16 FHIT FHL2 FHL3 FIBCD1 FIGN FLNB FLT1 FMN1 FMO2 FMOD FNTA FOSL2 FOXB2 FOXD4L5 FOXK1 FOXK2 FOXP1 FREM1 FRMD4A FRY FSTL5 FTHL17 FUNDC1 FYB2 FZD3 FZD5 GABBR2 GABRA3 GABRA5 GABRG2 GABRG3 GALNT18 GALNTL6 GAP43 GAREM1 GARIN1A GAS1 GAS2L3 GCNA GCNT1 GFRA2 GGT1 GIPC1 GJB6 GK5 GLDC GLIS3 GLRA2 GNA13 GNAT3 GNG12 GNPDA1 GNPDA2 GOLGA6A GOLGA8J GOT2 GPALPP1 GPAM GPC5 GPCPD1 GPHRB GPR12 GPR158 GPR176 GRAP2 GRB10 GRHL1 GRHL2 GRHL3 GRIA3 GRID1 GRIN2B GSE1 GSG1L2 GYPA HAPSTR1 HAS1 HCCS HCN1 HCRTR2 HDAC4 HDAC9 HDC HECTD4 HELZ HERC1 HIC2 HIVEP3 HLA-DRB1 HLA-F HMCN1 HNF4G HNRNPD HPS3 HPSE2 HRG HRH1 HS3ST2 HS3ST4 HSFX1 HSPA12A HSPA4 HSPH1 HTR1B HTR4 HTR5A HUNK ICA1 ICE1 ID2 IDUA IFT56 IGF1R IGFBP4 IKZF2 IL12RB1 IL1RAP IL1RAPL1 IL26 IL2RB IL36R IL40 INAVA INHBA INPP5D INSM2 INSR INTS10 INTU IPMK IQSEC1 IRAG1 IRX1 ISG20 ISLR ISOC2 ITGA8 ITGB7 ITGB8 ITGBL1 ITM2A ITPK1 ITPR1 ITPRIPL2 ITSN2 IYD JADE1 JAKMIP3 JAM2 JARID2 JCAD JPH2 KALRN KANK1 KANSL2 KANTR KAZN KCNA2 KCNA6 KCNAB2 KCNC1 KCNIP1 KCNIP4 KCNJ12 KCNJ3 KCNK1 KCNMB4 KCNS3 KCNT1 KCTD1 KCTD12 KDM5B KDM5C KDM8 KIAA1210 KIAA1217 KIAA1549 KIAA1755 KIF26B KIF4B KIFC3 KLF4 KLF5 KLHL1 KLHL22 KLHL29 KLHL3 KLHL4 KLHL42 KLRG2 KMT2C KMT5B KRABD4 KRT13 KRTAP2-4 KSR2 LALBA LAMA1 LAMB4 LARGE1 LDB2 LDLR LDLRAD4 LGALS16 LGALS9 LHCGR LHFPL1 LHFPL3 LIMCH1 LINGO2 LIPI LITAF LMF1 LMX1B LOC100533997 LOXL4 LPAR1 LPAR3 LPAR4 LPP LRMDA LRP1B LRP2 LRRC18 LRRC32 LRRC38 LRRC3B LRRC49 LRRC4C LRRC74B LRRC8D LRRTM4 LTA4H LUM LUZP2 LVRN LY86 LY96 MAB21L3 MACO1 MACROD1 MACROD2 MAF MAG MAGEA11 MAGEB16 MAGEC2 MAGEC3 MAGED4B MAGI2 MAMLD1 MAN2B2 MAP1LC3B2 MAP1S MAP2K3 MAP3K5 MAP3K8 MAP4 MAP4K4 MAPKAP1 MARCHF4 MAVS MB21D2 MBNL1 MBTPS2 MC2R MCCC2 MCTP1 MCTP2 MDGA1 MDGA2 MECOM MED12L MED13L MED27 MEF2C MELTF METAP1D METTL22 METTL4 MFAP3 MICAL2 MID1 MINDY3 MIOS MLKL MLPH MOXD1 MREG MROH2A MROH9 MRPS23 MS4A6A MSI2 MSRA MTCL1 MTMR7 MTUS1 MTUS2 MUC22 MUC4 MUC5AC MYBPC1 MYH13 MYL12B MYLIP MYMK MYMX MYO10 MYO15B MYO16 MYO18B MYOM1 MYT1 NAALADL2 NALF1 NAMPT NAP1L3 NARF NAT2 NAV2 NCALD NCEH1 NCKAP5 NCOR2 NCS1 NDST3 NEDD1 NEK1 NELL1 NEUROD4 NFASC NFIB NFIL3 NGEF NHSL2 NIPAL2 NKAIN1 NKAP NKG7 NLGN1 NLRP3 NLRP6 NMBR NMI NOL4 NOL6 NOMO2 NOVA1 NOX1 NPBWR1 NPEPPS NPIPB15 NPR3 NPTX1 NPTX2 NPY2R NRDC NRG1 NRG3 NRXN3 NTM NTNG1 NTRK2 NUB1 NUTM2D NXN NXPH1 NXT1 NYAP2 NYX OAS1 OLFM4 OLFML2B OPCML OPHN1 OPRM1 OR11G2 OR11H2 OR2T5 OR4F5 OR5K1 OR6C4 OR6Y1 OR7C2 OSBPL10 OSTM1 OTOGL OXGR1 P2RY1 P2RY10 PAK3 PAK5 PALD1 PALLD PALM2AKAP2 PAPPA PARD3B PARP15 PARP4 PARP8 PARVA PARVG PAX3 PBDC1 PBRM1 PBX1 PCDH11X PCDH15 PCDH19 PCDH20 PCDH7 PCF11 PCLO PCNX2 PCSK2 PCSK6 PDE1A PDE1C PDE3A PDE4D PDE6A PDE9A PDGFC PDPK1 PDXK PDZD2 PDZRN3 PELI2 PERP PEX10 PEX14 PFDN4 PGBD2 PGCKA1 PGM5 PHACTR3 PHEX PHF21B PHF8 PHLDA1 PI15 PICALM PIK3AP1 PIK3C2G PIM1 PJA1 PLCB1 PLCB4 PLEKHA3 PLEKHA5 PLLP PLXNA4 PNLIPRP3 PNMA3 PNMA6F PNPLA4 PODXL POLR2D POLR2J3 POMGNT2 POP4 POTEG POTEH POTEI POTEM POU6F2 PP2D1 PPA2 PPAN-P2RY11 PPARGC1A PPFIA1 PPL PPM1B PPM1H PPM1L PPP1R14C PPP1R2 PPP1R2B PPP1R2C PPP1R37 PRAME PRAMEF11 PRAMEF7 PRDM1 PRDM5 PRDM6 PREX1 PRF1 PRKCA PRKCG PRKD1 PRKG1 PRKN PRKX PRMT8 PRPS2 PRR16 PRR32 PRR5 PSAT1 PSMB7 PSMG1 PTCHD3 PTDSS1 PTGDR PTGIS PTPRD PTPRM PTPRN2 PTPRT PUDP PVR PXDNL R3HDM4 RAB12 RAB19 RAB31 RAB7A RABGEF1 RALYL RANBP3L RAPGEF4 RAPGEF5 RASA3 RASAL2 RASGRF2 RASSF5 RBFOX1 RBFOX3 RBM19 RBM33 RBM47 RBMS3 RCBTB1 RELN RESF1 RFX3 RGMB RGPD1 RGS5 RGS6 RGS7 RHBDF1 RIMBP2 RIMS1 RLF RNASE11 RNF152 RNF216 RNF41 RNLS ROBO1 ROBO2 ROCK1 ROR1 ROR2 RORA RORB RP1L1 RPH3AL RPL22 RPRM RPS15A RPS6KA2 RPS6KA4 RSPO2 RSPO4 RTL3 RTN4R RUBCN RXYLT1 S100Z SAGE1 SALL3 SAMD12 SAMD5 SAMTOR SAP18 SASH1 SAT1 SBK3 SCAF8 SCD5 SCIN SCUBE1 SDK1 SEC22C SEMA3A SEMA6D SERBP1 SERPINA1 SERPINE2 SESTD1 SFMBT2 SFRP2 SGCD SGCG SGCZ SGF29 SGK1 SGSM1 SH3BP4 SH3GL2 SHANK2 SHB SHC2 SHC4 SHISA6 SHLD1 SIAH2 SIGLEC1 SIM1 SIPA1L3 SLAMF1 SLC10A6 SLC12A8 SLC13A1 SLC13A2 SLC13A3 SLC13A5 SLC14A2 SLC16A9 SLC17A6 SLC19A3 SLC20A2 SLC22A16 SLC22A7 SLC24A2 SLC25A12 SLC25A38 SLC25A5 SLC2A10 SLC30A5 SLC35D3 SLC35F3 SLC38A1 SLC38A4 SLC38A8 SLC39A11 SLC44A5 SLC45A2 SLC4A10 SLC4A4 SLC6A14 SLC6A15 SLC8A1 SLC9A3 SLCO1C1 SLIT1 SLIT3 SLITRK4 SLITRK5 SLN SLX4IP SMARCA1 SMARCA2 SMC2 SMIM10 SMIM20 SMIM23 SMLR1 SMOX SMYD3 SNAI2 SNAP23 SND1 SNRNP48 SNX16 SNX4 SOBP SORBS1 SORBS2 SORCS1 SORCS3 SORD SORL1 SOX5 SOX6 SP4 SPAG11A SPAG9 SPANXC SPANXD SPANXN1 SPANXN4 SPATA13 SPATA31A7 SPEF2 SPIC SPIN4 SPIRE1 SPNS3 SPON1 SPRY1 SPTBN4 SRP72 SRXN1 SSBP3 SSPN SSTR2 SSTR4 SSX7 ST6GAL2 ST6GALNAC3 ST8SIA3 STAB2 STAG2 STARD8 STEAP3 STK31 STON2 STRBP STRN3 STUM STXBP6 SULF1 SULF2 SULT1C3 SWAP70 SYCE2 SYN3 SYNDIG1L SYNE3 SYT14 TACC2 TAFA2 TAFA5 TAMM41 TAS1R2 TBC1D1 TBC1D22A TBC1D3B TBC1D3K TBL1X TBX22 TCAF2 TCERG1L TCF7 TCIM TEAD1 TENM2 TENM3 TENM4 TENT5C TEP1 TEX51 TFAP2A TFPI TGFBR1 TGIF1 THOC2 THSD4 THSD7A THSD7B TIAM1 TIMM17A TJP1 TJP2 TK1 TLE1 TLL1 TLR4 TLR7 TM4SF18 TM4SF4 TMC1 TMC2 TMCC3 TMED3 TMED7 TMEFF2 TMEM132B TMEM132C TMEM132D TMEM141 TMEM150C TMEM156 TMEM164 TMEM17 TMEM184C TMEM192 TMEM200C TMEM201 TMEM255A TMEM63B TMEM63C TMTC2 TNFRSF10D TNFRSF11B TNFRSF1B TNFRSF8 TNFSF10 TNIK TNIP1 TNK2 TNMD TNN TNNT1 TNR TNS3 TOP3B TOPAZ1 TOX TOX2 TP53TG3 TPCN2 TPGS1 TPH2 TPK1 TPSB2 TPTE TPTE2 TRABD2B TRAM1L1 TRAP1 TRAPPC11 TRAPPC9 TRIB2 TRIM2 TRIM68 TRIO TRPC5 TRPC7 TRPM1 TRPM2 TRPM3 TRPM4 TRPS1 TSKS TSPAN11 TSPAN18 TTC39B TTC6 TTLL5 TTLL8 TTLL9 TUBGCP3 TULP4 TUSC3 TXLNB TYRP1 UBE2E2 UBE2NL UBR3 UCMA UGCG UMODL1 UNC13A UNC13C UNC5B UNC5D UPF2 USH1C USP27X USP44 UTRN VAT1L VAV2 VCAM1 VCX3A VIT VPS54 VRK2 VSTM1 VSX2 VTI1A VWA5A WASHC1 WASHC2C WDR59 WDR97 WIF1 WIPF1 WSCD2 WWC3 WWOX XKR4 XRCC2 XXYLT1 XYLT1 ZBTB10 ZBTB32 ZBTB43 ZBTB7C ZC3H11B ZC3H11D ZCCHC2 ZFP3 ZFP42 ZFP64 ZFYVE28 ZHX2 ZMAT4 ZMYM3 ZNF138 ZNF182 ZNF267 ZNF324B ZNF335 ZNF469 ZNF479 ZNF500 ZNF516 ZNF521 ZNF532 ZNF536 ZNF608 ZNF648 ZNF689 ZNF716 ZNF722 ZNF804A ZNF804B ZNF827 ZNF83 ZNF831 ZNRF2 ZP3 ZPLD1 ZSCAN5A ZWINT ZXDA
Column: ALZ-21-e70898-s002.xlsx-Table_8-Unnamed_7

Genes (95): ACTRT2 ADAMTS15 ADGRL3 BTBD9 BTNL8 CACNA2D1 CALN1 CALU CCT8L2 CDH2 CDT1 CHRNA7 CLEC4F CLMP COL16A1 CUBN CWH43 EFCAB11 EIF4E F2RL2 FAAH FABP7 FARS2 FBXO27 FHIT FLRT2 FOCAD FOXD1 FOXK1 GDF6 H2AZ1 JCAD LAMA3 LAMA4 LYZL1 ME2 MED13L MELTF MIPEP MTHFS MYBPC1 MYO18B NBPF8 NCS1 NELL1 NFIB NIM1K NRG3 NSUN4 NTMT2 OPCML PAPPA2 PATJ PECR PIM3 PPP1R12B PRAMEF7 PREX1 PRR32 PRR5 PSMG1 PTER PTGS1 RAB11FIP2 RANBP3L RARB RBFOX3 RBM33 RDH14 RGS17 RNF103-CHMP3 SH3BP4 SLC13A5 SLC7A7 SPMAP2 SPTBN5 STK25 TACC2 TAS2R16 TBATA TBC1D3K TENM4 THSD7B TMCO4 TMCO5A TMEFF2 TMEM130 TMEM38B TOM1L1 TRIM49 TSN UMAD1 UNC5D ZNF536 ZNF596
Column: ALZ-21-e70898-s002.xlsx-Table_9-Unnamed_7

Genes (270): A2ML1 AASS ABR ACTN1 ACTRT2 ADAMTS17 ADARB1 ADGRE5 ADGRG6 ADNP ADO AGBL1 AGGF1 ANKRD53 ANXA11 AQP4 ARID3B ARSB ARSJ ASPH ATP2B2 ATP2C2 ATP6V1H ATXN1 BNIP3 BRI3BP BRSK2 BTBD2 BTBD9 BTNL8 C11orf87 CACNA1D CACNA1F CALN1 CBLN2 CCNI CCSER2 CDH17 CDH20 CDH4 CDK5RAP2 CDYL CEP170B CEP63 CFAP46 CHRNA7 CHST11 CLEC4F CLMP CLNK CNTN5 CNTNAP2 COL11A1 COX7B2 CPSF6 CPT2 CPZ CRACD CRISP1 CSMD1 DAPK1 DAPP1 DDX18 DHRS2 DHRS3 DNAJC1 DOK2 DPP6 DTNBP1 DTX2 DYRK4 EBF2 EDARADD EFCAB6 EGFR EHD3 EIF4E ELF3 ENPEP EPHA7 ERG ETV1 FAAH FAM120C FAM135B FAM20C FARP1 FBXL7 FER1L6 FGF12 FGF14 FGGY FIGN FLT4 FOXK1 FOXP1 FUT9 GALNT2 GEM GLIS1 GLT1D1 GNB3 GOLGA6A GPR149 GPR26 GRHL2 GRIK4 HCN1 HLA-DQA2 HLA-DRB1 IGSF9 IL37 INPP5D IRX1 ISL1 ITGA11 ITGA8 IZUMO3 KCNG1 KCNJ3 KCNK10 KDR KNG1 LAD1 LAMA4 LARGE1 LHFPL6 LHPP LMF1 LMX1B LRP1B LYZL1 LZTS3 MACIR MALRD1 MAOB MBP MDFIC2 MDGA2 ME1 MINDY3 MKLN1 MOCS1 MYBPC1 MYLK MYO10 MYO18B NAA35 NAALADL2 NAIF1 NBPF3 NEU2 NEURL1B NFASC NPIPB15 NRG3 NRSN1 NSUN4 NTRK3 NUDT12 NXN NXPH1 OAT OLFML2B OPCML OR11H2 OR7C2 OTOP1 PAPOLA PARP11 PCDH15 PCSK5 PDE11A PDE7B PERP PIN4 PLPP1 PLVAP PMP22 PODXL POLB POLD3 POLR2J3 POM121L12 POTEG PRAMEF7 PRDM14 PRDM16 PRDM5 PREP PRKCH PRR20B PRR5 PSD3 PSKH2 PTGES3 PTPRD PTPRK RALGPS2 RASD2 RBFOX1 RBFOX3 RBM45 RGS17 ROBO2 RORA RPS6KA2 RSPH10B RXRA SALL3 SARDH SCG2 SCN3B SDK1 SEC24D SERP2 SLC12A8 SLC13A3 SLC25A34 SLC25A46 SLC2A10 SLC2A7 SLC35B3 SLC35F1 SLC38A1 SLC7A7 SMARCA2 SOX5 SPATA31C2 SPATA9 SPMAP2 SRP14 SST STRC STRIT1 SUSD1 TAS2R16 TBC1D32 TBC1D3K TENM3 TMCO5A TMEFF2 TMEM229B TPRG1 TRANK1 TRAPPC11 TRAPPC9 TRIQK TRPM2 TTC23L TTLL8 TTYH1 UGT3A1 USF3 USP42 VPREB1 VPS9D1 WDR59 WHRN WLS WWOX XXYLT1 ZBTB16 ZFAND5 ZNF331 ZNF385D ZNF577 ZNF678 ZNF81 ZNF92
Column: ALZ-21-e70898-s002.xlsx-Table_10-Unnamed_7

Genes (538): ABCA1 ABCA13 ABHD12B ACSL4 ACVR1C ADAM2 ADCY1 ADCY7 ADCY8 ADGRG6 ADGRV1 AGMO AGO2 AGTPBP1 AHSG AKAIN1 AKNAD1 ALCAM ALDH1B1 ALMS1 AMOTL1 ANK1 AOC1 APC2 APCDD1L ARHGEF28 ARHGEF4 ARHGEF7 ARL15 ARL4A ASAH2B ASH2L ATP13A5 ATP2B2 AVPR1A AXIN2 BCAS3 BCL11B BCL6 BECN2 BMP6 BNIP3L BRINP1 BRINP3 BSND C7 CA10 CACNA2D1 CACNA2D3 CADPS CAMK1D CAMK1G CAMTA1 CARMIL1 CBLB CBLIF CBLN2 CCDC170 CCL11 CCNA1 CCSER1 CCT8L2 CD2 CD226 CD38 CD82 CDC42 CDC42BPB CDCP1 CDH12 CDH13 CDH2 CDH6 CDH9 CDK11B CDKL1 CDYL CELSR1 CEMIP2 CEP112 CFAP77 CHD2 CHD9 CHL1 CHM CHN2 CHRDL2 CHRM3 CIMIP6 CNTFR CNTN5 CNTNAP3 COL22A1 COL23A1 COL24A1 COL27A1 CPM CPNE5 CPS1 CPZ CRADD CRBN CRISPLD2 CSF2RB CSF3R CSMD1 CTIF CWH43 CYP2F1 DAB1 DACH1 DACT2 DAPL1 DBF4B DCTD DDB1 DDX46 DEFB105A DEFB4B DHDH DHRS4 DIAPH2 DKK2 DLGAP1 DLGAP2 DLX3 DMRT3 DNASE1L3 DOCK10 DOCK11 DOCK5 DOK6 DPPA2 DPYD DSC3 DSCAM DUSP4 EBF1 EDNRA EFHC2 EFNA5 EGFL6 EHF ELAVL2 ELF3 ERO1A ETV1 ETV6 F13A1 FAAH FAM184A FAM20C FAM220A FAM3C FAM47B FBN1 FBN3 FBXL14 FBXO15 FBXW10B FECH FGD3 FGD5 FHIT FMO4 FOXB2 FOXD1 FOXD4L5 FRMD4A FTCD FTMT FTO FUT8 FZD1 GABRB1 GALNT18 GALNT9 GAS7 GATA3 GCOM1 GDAP1 GFPT2 GFRA4 GGNBP2 GH1 GLDC GLIS3 GOT2 GPR6 GRID2 GRIK1 GRIK4 GRM8 GUCY1A1 HABP2 HBE1 HDAC9 HLA-DOA HLA-DRA HLA-DRB5 HMOX1 HNRNPLL HOMER3 HS3ST2 HS3ST3A1 HS3ST3B1 HSPA4 HTRA1 IDS IFI16 IFT81 IL1RAP IMMP2L INF2 INKA2 INO80C INPP4B INSIG2 IPMK IRF8 ITPK1 ITPR1 IZUMO3 JAKMIP1 JAM3 KAZN KBTBD12 KCNIP4 KCNJ1 KCNN3 KCNQ3 KCNQ5 KCNS3 KDM4C KDM5A KIF6 KIFC1 KIN KLF13 KLF4 KLHDC4 KRT80 KSR2 LARGE1 LBH LDLRAD2 LDLRAD4 LGALS2 LGALS3BP LILRA6 LIPC LMBR1 LMO1 LOC102723475 LOC102724594 LRIF1 LRRC25 LRRC4C LRRC74A LRRFIP1 LSM6 LSS LTBP1 LUZP2 MACF1 MACROD2 MAGEL2 MALRD1 MAML2 MAML3 MAP1B MAPK9 MBP MCHR2 ME3 MED12L MEIS2 MGAT5 MGMT MLLT3 MME MORN3 MPP7 MR1 MSI2 MSMO1 MT1X MTRES1 MTUS1 MTUS2 MYH11 MYH14 MYO3B MYOM2 MYPN MZT1 NAALADL2 NALF1 NBAS NBEA NBPF1 NBPF8 NBPF9 NCOR2 NCR2 NEGR1 NETO1 NEUROD6 NFIB NINJ1 NKAIN2 NLGN1 NOTCH2NLA NOTCH2NLR NOVA1 NPLOC4 NRROS NTRK3 NUP210 NUTM2A NXN NXNL2 OR11H1 OR13G1 OR1E1 OR4K17 OR51B4 OR52B4 OR52M1 OR6K2 OR7C1 OR9G1 ORC5 P2RX7 PALLD PAQR9 PARVB PASD1 PBX1 PCDH1 PCDH9 PDE10A PDE4D PDE9A PDIA6 PDXDC1 PDZD2 PECR PGM1 PHACTR1 PHACTR3 PHF21B PIP5K1B PITPNM3 PLAAT1 PLAC9 PLD5 PLXDC2 PODXL POTEF POTEJ PPARGC1B PPP1R16B PPP2R2C PRAMEF27 PRDM5 PRDM9 PRKCE PRKD1 PRMT2 PROKR2 PRR5L PRSS36 PRSS57 PTCHD4 PTK2 PTPN21 PTPRE PTPRM PTPRN2 PTPRQ PTPRR PTPRT PYGL QPCT RAB28 RAB30 RAI14 RALB RALGPS2 RALYL RAPGEF4 RASGRF1 RBFOX1 RBFOX2 RDH13 RERE RERGL REX1BD RGS12 RHOJ RIMKLA RIMKLB RNF150 RORB RPGRIP1L RPH3A RREB1 RSPO2 RSPO4 RTKN2 RTP5 RYR3 S100A6 SALL3 SAMD3 SARAF SCARF1 SCD5 SDCCAG8 SDE2 SDHC SEC14L5 SEMA3C SEMA3E SEMA5A SEMA6D SERINC5 SERTM1 SETD7 SEZ6L SHROOM3 SLC15A5 SLC1A1 SLC23A2 SLC24A2 SLC25A52 SLC35B4 SLC35D1 SLC35E2B SLC35F5 SLC5A12 SLC6A18 SLC8A1 SLCO3A1 SLIT1 SLITRK2 SLITRK6 SNCA SNTG1 SOBP SORCS2 SOX3 SOX8 SP100 SPAG16 SPANXN1 SPATA16 SPRED1 SRGAP1 SSBP2 SSUH2 ST18 STC2 STRA8 STXBP1 STXBP6 SUSD5 SVIL SYT16 SYT8 TAF4B TBATA TBC1D1 TBC1D3H TBL1XR1 TCAF2 TCEA3 TCF7L1 TESC TFAP2A TFAP2B TGFBR2 THSD7A TLE3 TMC1 TMEFF2 TMEM132C TMEM178B TMEM215 TMEM45A TMPRSS11A TMPRSS15 TNFSF12 TOMM40 TPD52L1 TPTE TRABD2B TRMO TRPM3 TRPS1 TSN TSPAN18 TSPAN9 TTLL7 TTYH1 TWIST2 UBE3C ULK4 UNC13C UNC45A UNC5D UNCX USP10 USP40 VIT VPS13B WDR11 WSCD2 WWOX YPEL4 YTHDC2 YTHDF3 ZBTB10 ZC3H3 ZFPM2 ZNF233 ZNF254 ZNF274 ZNF384 ZNF423 ZNF596 ZNF611 ZNF703 ZNF710 ZNF791 ZNF853 ZNRF3
Column: ALZ-21-e70898-s002.xlsx-Table_11-Unnamed_7

Genes (55): ABCA1 ABCA7 ACE ADAM17 ADAMTS1 ANK3 ANKH APH1B APP BCKDK BIN1 CASS4 CD2AP CLNK CLU CMIP CR1 CTSH DOC2A EED FERMT2 GRN HLA-DQA1 ICA1 IDUA IL34 INPP5D LILRB2 MAF MME MS4A4E MYO15A NME8 PLEKHA1 PRKD3 PTK2B RASGEF1C RBCK1 RHOH SHARPIN SIGLEC11 SLC24A4 SLC2A4RG SNX1 SORL1 SPI1 SPPL2A TMEM106B TNIP1 TPCN1 TREML2 TSPAN14 UMAD1 UNC5CL WNT3
Column: ALZ-21-e70898-s002.xlsx-Table_12-Unnamed_7

Paper: PMC12617352 (part 2 of 2)
